Gene lists read by software from the paper's tables and supplementary files (Rummagene). Names were converted to human gene symbols, whatever the organism studied; row order is not kept.

Genes (42): DAGLB MAP1B MYO16 FRYL USP46 SLC16A1 ZDHHC9 CCDC3 KBTBD2 MRPS12 HERC2 BAZ1B TTC33 FAM13B MYCBP2 CCDC102A MAPK8IP2 PAXBP1 YLPM1 CHD9 ASH2L SIK1 CILP BRPF1 ITPR2 GRM3 RYR3 TRIM62 EHD4 RC3H2 PAX5 ZFPM1 DNAH7 MYO18B INTS1 TBX22 CCDC158 POLR2C KTN1 CCDC85B MSTO1 ZFHX3
Column: supp_g3.115.023432_TableS2.xls-Markers_with_hit_in_coding_loci-Unnamed_4
Caption: Supporting Information

Genes (29): CHDH EHD4 IPO5 INTS1 GRM3 ASH2L POLK BRPF1 POLR2C FAM13B TRIM62 WDR75 GIT1 TTN TBX22 CILP SIK1 ZFHX3 CHD9 CCDC85B NECAP1 RYR3 TTC33 KBTBD2 ITPR2 USP46 FRYL BTAF1 MRPS12
Column: supp_g3.115.023432_TableS2.xls-Markers_with_hit_in_coding_loci-Unnamed_8
Caption: Supporting Information

Paper: PMC4777114
